Source: Rummagene, which extracts columns of genes from supplementary tables. Genes are given as human symbols even where the study used another organism, and not in the table's order.

Genes (5): CCDC8, BCKDHA, SYNE2, CHD8, TGM6
Column: pone.0277334.s008.docx-0-Gene
Caption: Results of burden analysis computed by rvtests software.(DOCX)  Click here for additional data file

Paper: PMC9645613
